Source: Rummagene, which extracts columns of genes from supplementary tables. Genes are given as human symbols even where the study used another organism, and not in the table's order.

Genes (9): RB1, PLK1, PML, CDKN2A, YY1, BRCA1, SMAD1, WT1, HDAC1
Column: CMMM2013-358980.nxml--Protein
Caption: among the hundreds of p53 regulators as representative examples of p53 protein stability-regulating network (**Table 1**)  Candidate p53-regulatory proteinsBRCA1HDAC1PLK1PMLCDKN2ASMAD1WT1RB1YY1

Paper: PMC3888710
